Paper: PMC13604598
Source: Rummagene, which extracts columns of genes from supplementary tables. Genes are given as human symbols even where the study used another organism, and not in the table's order.

Column: v1.xml-Table_2-MethodsCategories; v1.xml-Table_3-MethodsCategories
Genes (6): C2, C3, C4A, C5, C6, C7
